Paper: PMC4726744
Source: Rummagene, which extracts columns of genes from supplementary tables. Genes are given as human symbols even where the study used another organism, and not in the table's order.

Column: pone.0147950.s004.doc-0-Gene
Caption: Bcl2, CytC, P53, and XIAP. The primers for the qPCR assays are shown in **S2 Table**  Primers used for qRT-PCR analysis.(DOC)  Click here for additional data file
Genes (11): BAK1 BCL2 CASP3 CASP8 CASP9 EGLN1 FGF10 FOXO3 TNFRSF1A TP53 XIAP
